Paper: PMC10796462
Source: Rummagene, which extracts columns of genes from supplementary tables. Genes are given as human symbols even where the study used another organism, and not in the table's order.

Column: Table_2.XLSX-Sheet1-Unnamed_1
Genes (12): ALMS1 AP4E1 DLG3 DOCK11 DRP2 ITGB5 LRCH2 MYO7B NEXMIF NOP14 REPS2 ZNF175
